Paper: PMC12133591
Gene lists read by software from the paper's tables and supplementary files (Rummagene). Names were converted to human gene symbols, whatever the organism studied; row order is not kept.

Column: 41375_2025_2580_MOESM2_ESM.xlsx-ST2_Potential_CAR_tagets-Supplementary_Table_2_Potential_CAR_targets_from_proteomic_MS_analysis
Genes (18): LILRB1, CD19, CD22, TLR2, CD38, ITGA4, HLA-F, LILRB4, LAIR1, IL7R, CD48, ITGB7, CXCR4, CD70, CD79A, CD72, CD79B, ITGB3
